Paper: PMC11829392 (part 2 of 4)
Gene lists read by software from the paper's tables and supplementary files (Rummagene). Names were converted to human gene symbols, whatever the organism studied; row order is not kept.

Column: 12943_2025_2226_MOESM2_ESM.xlsx-DE_tumor_EP_BL-gene
Genes (1822): A1BG, AAMDC, AAMP, ABCA3, ABCD1, ABHD12, ABHD17A, ABRACL, ACAA1, ACAA2, ACADM, ACADSB, ACAT1, ACER3, ACIN1, ACOX2, ACSL3, ACTB, ACTN1, ACTN4, ADAM15, ADAM9, ADCY1, ADH5, ADI1, ADIRF, ADRM1, ADSS1, AFF3, AFF4, AGL, AGPAT2, AGR2, AGTRAP, AHNAK, AIF1, AK1, AK6, AKAP9, ALDH1A1, ALDH2, ALDH3A2, ALDH6A1, ALG3, ALG8, ALOX5, AMN, ANAPC11, ANAPC13, ANAPC16, ANAPC5, ANG, ANKHD1, ANKLE2, ANKRD11, ANKRD12, ANKRD17, ANKRD26, ANKRD37, ANPEP, ANXA1, ANXA11, ANXA2, ANXA3, ANXA4, ANXA7, ANXA9, AP1S1, AP2S1, AP3D1, AP3M2, AP3S1, APBB2, APH1A, APLP2, APOA1, APOC1, APOE, APOO, APOOL, APPL1, AQP3, AR, ARCN1, AREG, ARF1, ARGLU1, ARHGAP8, ARHGDIA, ARHGEF12, ARID1B, ARID2, ARID4A, ARL2, ARL3, ARL5A, ARL6IP5, ARLN, ARMC10, ARMCX3, ARMCX6, ARPC1A, ARPC1B, ARPC2, ARPC4, ARPC5L, ARRB2, ARRDC1, ARV1, ASGR1, ASH1L, ASH2L, ASPH, ASXL1, ATF4, ATF5, ATF7IP, ATG3, ATIC, ATM, ATN1, ATP1A1, ATP1B1, ATP1B3, ATP2A3, ATP2B1, ATP5F1A, ATP5F1C, ATP5F1D, ATP5F1E, ATP5IF1, ATP5MC1, ATP5MC3, ATP5ME, ATP5MF, ATP5MJ, ATP5PD, ATP5PF, ATP6AP1, ATP6V0B, ATP6V0C, ATP6V0E1, ATP6V1C1, ATP6V1F, ATRX, ATXN2, AUP1, AUTS2, AZGP1, AZIN1, B2M, B3GAT3, BAG4, BAMBI, BASP1, BAZ2B, BBLN, BCAM, BCAP31, BCAS4, BCL2, BCLAF1, BDP1, BET1, BEX2, BEX3, BEX4, BEX5, BID, BIN1, BLOC1S1, BLTP1, BLVRA, BLVRB, BMI1, BOLA3, BPTF, BRD10, BRD2, BRF2, BRI3, BRK1, BRWD1, BSCL2, BSG, BST2, BTG1, BTG2, BUB3, BUD23, BUD31, C12orf57, C12orf75, C18orf32, C19orf25, C19orf33, C19orf53, C1orf122, C1orf56, C5orf24, C8orf76, CA2, CACYBP, CALM1, CAMK2G, CAMK2N1, CAMTA1, CANX, CAPG, CAPN1, CAPN2, CAPNS1, CAPS, CAPZB, CARD9, CAST, CBR3, CBX5, CCDC125, CCDC144A, CCDC170, CCDC25, CCDC6, CCDC66, CCDC74A, CCL4, CCL5, CCND1, CCNG2, CCNL1, CCNQ, CCP110, CCS, CCT3, CCT4, CCT7, CD151, CD164, CD2, CD24, CD3D, CD44, CD48, CD52, CD59, CD63, CD68, CD69, CD74, CD81, CD82, CD9, CD99, CDC40, CDC42, CDC42BPA, CDK19, CDK2AP1, CDS1, CEBPB, CELF1, CELSR2, CENPF, CENPX, CEP290, CETN2, CFAP36, CFB, CFD, CFDP1, CHCHD1, CHCHD2, CHCHD5, CHCHD7, CHD1, CHD2, CHD3, CHD4, CHD6, CHD7, CHD8, CHDH, CHLSN, CHMP4C, CHORDC1, CHPF, CHPT1, CHURC1, CIB1, CIRBP, CISD1, CISD2, CKAP4, CLDN3, CLDN4, CLDN7, CLIC1, CLIC3, CLINT1, CLIP1, CLN3, CLNS1A, CLTB, CLU, CMBL, CMPK1, CNBP, CNIH1, CNIH4, CNN3, COA3, COMMD5, COMMD8, COMT, COMTD1, COPA, COPE, COPS2, COPS5, COPS6, COPS8, COPS9, COQ10B, CORO1A, COX14, COX16, COX17, COX20, COX5A, COX5B, COX6B1, COX6C, COX7A2, COX7A2L, COX7B, COX7C, COX8A, COXFA4, CP, CPE, CPLANE1, CPNE3, CRABP2, CREB3L4, CREBBP, CREBZF, CREG1, CRIP1, CRIP2, CRNKL1, CRYAB, CRYBG1, CRYL1, CSAD, CSF3R, CSNK2B, CSRP1, CTNNB1, CTSC, CTSD, CTSF, CTSH, CTSL, CTSS, CTSZ, CTTN, CUTA, CXCL16, CXCR4, CXXC5, CYB5R1, CYBRD1, CYC1, CYCS, CYP51A1, CYRIB, CYSTM1, DACH1, DAXX, DBI, DCAF10, DCAF13, DCAF6, DCAF7, DCTN6, DCXR, DDAH2, DDHD2, DDIT4, DDOST, DDR1, DDT, DDX17, DDX21, DDX39B, DDX46, DDX5, DDX6, DEGS2, DEK, DENR, DERL1, DERL2, DGAT1, DGUOK, DHRS3, DHRSX, DHX15, DIAPH1, DLGAP4, DMKN, DMXL2, DNAAF4, DNAJB1, DNAJB12, DNAJB2, DNAJB6, DNAJB9, DNAJC10, DNAJC15, DNAJC3, DNAJC5, DNM1L, DPM1, DPP7, DSP, DST, DTYMK, DUS1L, DUSP23, DUSP4, DUT, DYNC1H1, DYNC1LI1, DYNC1LI2, DYNC2I1, DYNC2I2, DYNLL1, DYNLT1, EBAG9, EBPL, ECH1, ECHDC2, ECI2, ECM1, EDF1, EEF1A1, EEF1A2, EEF1D, EEF1G, EEF2, EFHD1, EFHD2, EFR3A, EGFL7, EGLN1, EGLN2, EGR1, EID1, EIF1AX, EIF2AK4, EIF2S3, EIF3A, EIF3E, EIF3H, EIF3K, EIF3M, EIF4A1, EIF4A2, EIF4A3, EIF4B, EIF4E2, EIF4EBP1, EIF4EBP2, EIF4G2, ELAPOR1, ELF3, ELOC, ELOVL1, ELP2, EMC2, EMC7, EMD, EMP2, EMSY, ENO1, ENY2, EPB41, EPC1, EPCAM, EPHX1, EPN2, EPS8L2, ERBB3, ERC1, ERLIN2, ERO1A, ERP44, ESF1, ESR1, ESRRA, ETFB, ETNK1, EVA1B, EVL, EXOSC4, EZR, FADD, FAM114A1, FAM162A, FAM174B, FAM241A, FAM241B, FAM3C, FAM50A, FAM91A1, FARP1, FAU, FAXDC2, FBXL4, FBXL6, FBXO32, FBXO7, FCGRT, FDPS, FGD3, FGFR1, FHL2, FKBP1A, FKBP2, FKBP3, FKBP4, FKBP5, FKBP8, FLNB, FLOT1, FMN1, FN1, FNBP1L, FOS, FOSB, FOXO3, FOXP1, FRMD4A, FRYL, FTH1, FTL, FUBP1, FUCA2, FUNDC2, FUOM, FUS, FUT8, FXYD1, FXYD3, FXYD5, FYTTD1, G6PD, GABARAP, GADD45A, GADD45B, GADD45G, GADD45GIP1, GALE, GALNT1, GALNT10, GALNT3, GALNT6, GALNT7, GAMT, GAPDH, GATA3, GATM, GCA, GCHFR, GDF15, GDPD3, GFUS, GGCT, GHITM, GID8, GINM1, GINS2, GLA, GLRX2, GLUL, GMFG, GNAS, GNG10, GNG5, GNLY, GNMT, GOLGA4, GOLM2, GON4L, GOPC, GPAT4, GPATCH2, GPI, GPNMB, GPR137B, GPR160, GPRC5A, GPRC5C, GPS2, GRHPR, GRN, GRPEL1, GSE1, GSN, GSTK1, GSTM3, GSTO2, GSTP1, GSTZ1, GTF2A2, GTF2H5, GTF2I, GTF3A, GTF3C6, GTPBP4, GTSF1, GUK1, GYG1, GYPC, GZMA, H1-3, H2AC20, H2AC25, H2AJ, H2AZ2, H3-3B, H4C3, HAGH, HCFC1R1, HCST, HDAC2, HDDC3, HDLBP, HEBP1, HEBP2, HECTD4, HELLS, HERC2, HES1, HES4, HEXA, HGSNAT, HIBADH, HIGD1A, HILPDA, HINT1, HINT2, HIPK2, HLA-A, HLA-B, HLA-C, HLA-DMA, HLA-DPA1, HLA-DPB1, HLA-DRA, HLA-DRB1, HLA-E, HLA-F, HMG20B, HMGB1, HMGB2, HMGB3, HMGN1, HMGN3, HNMT, HNRNPA1, HNRNPA2B1, HNRNPA3, HNRNPH1, HNRNPH2, HNRNPH3, HNRNPM, HNRNPU, HOOK1, HOOK2, HOOK3, HOXB3, HOXB7, HPCAL1, HPN, HPRT1, HRAS, HSD17B1, HSD17B12, HSDL2, HSF1, HSP90AA1, HSP90AB1, HSPA1A, HSPA5, HSPB1, HSPD1, HSPE1, HTATIP2, ID1, ID2, ID3, IDH3G, IDI1, IDS, IER2, IER5, IER5L, IFI27, IFI27L2, IFI6, IFIT1, IFIT2, IFIT3, IFITM10, IFITM3, IFT122, IFT172, IGF1R, IGFBP2, IGFBP3, IGSF8, IK, IKBKB, IL32, IL6ST, IL7R, ILF3, IMP3, IMPDH2, ING2, INPP4B, INTS4, INTS6, IQGAP1, IQGAP2, IRAK1, IRF2BP2, IRF9, IRS2, ISCA1, ISG15, ISG20, ITGB1, ITGB1BP1, ITGB5, ITM2B, ITM2C, ITPR1, ITPR2, ITPRIPL2, JAK1, JOSD2, JPT1, JUN, JUNB, JUND, KANSL1, KAT6A, KCNK6, KCNN4, KCTD3, KDELR1, KDELR2, KDM2A, KDM4B, KDM5A, KDM5B, KHK, KIAA1143, KIF3B, KIF5C, KLF2, KLF6, KMT2A, KMT2C, KMT5A, KMT5B, KRAS, KRT10, KRT19, KRT23, KRT7, KRTCAP3, KTN1, LAGE3, LAMB2, LAMP2, LAMTOR1, LAMTOR5, LAP3, LAPTM4A, LAPTM4B, LAPTM5, LARP4B, LDHA, LDHB, LDLRAD4, LEAP2, LEO1, LEPROT, LEPROTL1, LETM2, LFNG, LGALS1, LGALS3, LGALS3BP, LIMA1, LITAF, LMAN1, LMCD1, LMNA, LMTK3, LPGAT1, LRBA, LRPAP1, LRRC75A, LRRFIP2, LSM1, LSM10, LSM3, LSM4, LSM7, LSR, LTB, LTC4S, LUC7L, LUC7L2, LUC7L3, LY6E, LYPLA1, LYRM2, MACC1, MACF1, MACROD1, MAF1, MAGED2, MAGI3, MAGOHB, MAL2, MALSU1, MAN1A1, MAN1B1, MAP1LC3A, MAP3K1, MAP4, MAPKAPK2, MAPT, MARCKSL1, MAZ, MBNL1, MBOAT2, MBOAT7, MBTPS1, MCL1, MCM7, MCTS1, MDH1, MDH2, MDK, MDM4, MED13, MED13L, MED24, MED28, MED30, MEF2A, MESP1, METRNL, METTL23, METTL26, METTL5, MFF, MGAT1, MGP, MGST1, MGST2, MGST3, MIA3, MIDN, MIEN1, MIER1, MIF, MIMS2, MLEC, MLPH, MOB1A, MPST, MRFAP1, MRPL12, MRPL13, MRPL14, MRPL17, MRPL18, MRPL20, MRPL21, MRPL22, MRPL3, MRPL34, MRPL38, MRPL41, MRPL50, MRPL51, MRPL55, MRPL58, MRPS12, MRPS16, MRPS17, MRPS18A, MRPS22, MRPS24, MRPS28, MRPS30, MRPS6, MS4A7, MSH3, MSI2, MSRB2, MT-ATP6, MT-ATP8, MT-CO1, MT-CO2, MT-CO3, MT-ND3, MT-ND4, MT-ND5, MT-ND6, MT1E, MT1G, MT1X, MT2A, MTA1, MTCH1, MTDH, MTERF4, MTHFS, MUC20, MVB12A, MX1, MXRA7, MYB, MYDGF, MYL6B, MYO5A, MYO5C, MYO9A, MYSM1, MZT2A, N4BP2L2, NAA10, NANS, NAPSA, NARS1, NAT1, NAT14, NBDY, NBL1, NCBP2, NCOR1, NCOR2, NDFIP1, NDFIP2, NDRG1, NDUFA1, NDUFA10, NDUFA13, NDUFA2, NDUFA7, NDUFA8, NDUFAB1, NDUFAF2, NDUFAF6, NDUFAF8, NDUFB11, NDUFB2, NDUFB4, NDUFB5, NDUFB7, NDUFB9, NDUFC1, NDUFC2, NDUFS5, NDUFV2, NECTIN2, NECTIN4, NELL2, NENF, NET1, NEU1, NFATC2IP, NFIA, NFIC, NFIX, NFKBIA, NGRN, NHERF1, NHERF2, NHLRC3, NHP2, NICOL1, NIPA2, NIPSNAP2, NIT2, NKAP, NKG7, NKTR, NMB, NME2, NNMT, NOL7, NOS1AP, NOSTRIN, NPDC1, NPM1, NPTN, NQO1, NRBF2, NRDC, NRIP1, NSD1, NSD3, NSMCE2, NSRP1, NSUN6, NTAN1, NTAQ1, NTHL1, NTMT1, NUBP2, NUCB2, NUCKS1, NUCLEOLIN, NUDC, NUDCD1, NUDT22, NUFIP2, NUMA1, NUPR1, OAS1, OAZ1, OCIAD1, ODC1, ODF2L, OGA, OGT, ORMDL1, OST4, OSTF1, OXLD1, OXR1, P4HA1, P4HB, PABPC1, PAGR1, PAIP2, PAK1, PAK2, PALLD, PAM16, PANK3, PARK7, PARL, PATJ, PAWR, PBRM1, PBX1, PCBD1, PCBP2, PCF11, PCLAF, PCM1, PCMT1, PCNX4, PCSK1N, PCSK6, PDCD10, PDCD2, PDCD5, PDCD6, PDIA6, PDLIM1, PDS5A, PEBP1, PEDS1, PERP, PET100, PEX11A, PFDN2, PFDN4, PFN2, PGAM1, PGGHG, PGK1, PGLS, PGM2L1, PGP, PGRMC1, PGRMC2, PHB1, PHF14, PHF20L1, PHIP, PHKG1, PHLDA1, PHLDA2, PHLDA3, PHPT1, PHYH, PHYHD1, PIGF, PIGP, PIK3R1, PIK3R3, PILRB, PITHD1, PJA2, PKIG, PKM, PKN1, PKN2, PKP3, PKP4, PLAT, PLBD1, PLCB1, PLCG2, PLCL1, PLEC, PLEKHA3, PLEKHA5, PLGRKT, PLOD2, PLPBP, PLPP5, PLSCR1, PLXNB1, PMAIP1, PMP22, PNISR, PNKD, PNPLA2, POGZ, POLD2, POLD4, POLE3, POLE4, POLR1H, POLR2E, POLR2G, POLR2I, POLR2J, POLR2J3, POLR2K, POR, PPA1, PPA2, PPCS, PPDPF, PPFIA1, PPFIBP1, PPIB, PPIC, PPIE, PPIF, PPP1R10, PPP1R12A, PPP1R14B, PPP1R2, PPP1R9A, PPP2CB, PPP2R2A, PPP4R2, PRC1, PRDX1, PRDX4, PRDX5, PRDX6, PRELID1, PRELID3B, PREX1, PRKAR2B, PRKRA, PRLR, PRMT2, PRP4K, PRPF38B, PRPF6, PRPF8, PRR13, PRR7, PRSS21, PRSS22, PRSS23, PSAP, PSENEN, PSIP1, PSMA1, PSMA2, PSMA3, PSMA4, PSMA5, PSMA6, PSMA7, PSMB1, PSMB2, PSMB3, PSMB4, PSMB8, PSMB9, PSMC1, PSMC2, PSMC4, PSMD10, PSMD11, PSMD13, PSMD2, PSMD3, PSMD8, PSMD9, PSME1, PSME2, PTBP1, PTDSS1, PTEN, PTGES3, PTGR1, PTK2, PTMS, PTP4A2, PTPN12, PTPN13, PTPRC, PUF60, PURB, PXMP2, PXMP4, PYCARD, QPRT, QSOX1, RAB11A, RAB11FIP1, RAB13, RAB1A, RAB25, RAB27B, RAB2A, RAB31, RAB3IP, RAB40B, RAB4A, RAB5IF, RAB6A, RAB7A, RAB8A, RAB9A, RABAC1, RABEP1, RAC1, RACK1, RAD21, RAD50, RAD51C, RALGPS2, RAMP1, RARRES1, RARRES2, RASD1, RASSF7, RASSF8, RBBP4, RBBP6, RBBP8, RBCK1, RBFA, RBM17, RBM23, RBM25, RBM39, RBM4, RBM5, RBM6, RBMX, RBP1, RBP5, RBPJ, RBPMS, RCN1, RDH10, REEP3, REEP5, RER1, RERE, RETREG1, REV3L, REXO2, RFC1, RFK, RGS10, RGS16, RHEB, RHOA, RIDA, RIF1, RIOK3, RIPK2, RIT1, RMND1, RNASE1, RNASEH2C, RNASEK, RNASET2, RND3, RNF10, RNF114, RNF115, RNF130, RNF139, RNF145, RNF169, RNF181, RNF213, RNF7, RNPS1, ROCK1, ROMO1, RPA3, RPAP2, RPL12, RPL13, RPL13A, RPL14, RPL17, RPL18, RPL18A, RPL21, RPL22, RPL22L1, RPL23A, RPL24, RPL26, RPL27A, RPL28, RPL29, RPL3, RPL30, RPL35, RPL35A, RPL36A, RPL37, RPL39, RPL39L, RPL41, RPL5, RPL6, RPL7, RPL7A, RPL8, RPL9, RPLP0, RPN1, RPP25, RPS10, RPS11, RPS14, RPS15, RPS17, RPS18, RPS2, RPS21, RPS23, RPS24, RPS25, RPS26, RPS27, RPS27A, RPS28, RPS29, RPS3, RPS4X, RPS6, RPS9, RPSA, RRAGD, RRM2B, RSF1, RSRC2, RTF2, RTL8A, RTL8C, RTN4, RTP4, RTRAF, RWDD1, S100A10, S100A11, S100A13, S100A14, S100A16, S100A4, S100A6, S100A8, S100A9, S100P, SAMD1, SAMD12, SAMD9, SAP18, SAR1A, SARAF, SARNP, SAT1, SBDS, SBNO1, SCAF11, SCAMP2, SCAMP4, SCAND1, SCCPDH, SCD, SCGB3A1, SCIN, SCNN1A, SCOC, SCP2, SDC2, SDCBP, SDCBP2, SDCCAG8, SDHAF3, SEC11A, SEC14L2, SEC31A, SEC61B, SEC63, SECTM1, SELENBP1, SELENOH, SELENOM, SELENOP, SELENOS, SELENOT, SELENOW, SEM1, SEMA3C, SERBP1, SERHL2, SERINC2, SERP1, SERPINA1, SETD2, SETD5, SF1, SF3B1, SF3B5, SFPQ, SFT2D1, SGCE, SH3BGRL, SH3BGRL3, SH3BP5, SH3YL1, SHARPIN, SHROOM1, SHROOM3, SIPA1L2, SIRAL2, SIVA1, SKP1, SLAIN2, SLBP, SLC12A2, SLC16A3, SLC17A9, SLC1A4, SLC25A37, SLC25A5, SLC25A6, SLC2A1, SLC2A4RG, SLC35C1, SLC35D4, SLC38A2, SLC39A1, SLC39A6, SLC3A2, SLC40A1, SLC44A4, SLC49A3, SLC4A7, SLC4A8, SLC52A2, SLC75A1, SLC7A5, SLC7A8, SLC9D1, SLIRP, SLPI, SLTM, SMAD2, SMAD4, SMAGP, SMARCA2, SMARCC1, SMARCE1, SMCHD1, SMCO4, SMG1, SMIM14, SMIM19, SMIM22, SMIM29, SMIM5, SMIM7, SMS, SNCA, SNRNP200, SNRPD2, SNRPG, SOCS3, SOD1, SOD2, SON, SORD, SORL1, SOX4, SP110, SP140L, SPARC, SPATS2L, SPCS3, SPG21, SPINT2, SPP1, SPPL2B, SPR, SPTSSA, SQLE, SQSTM1, SRA1, SRD5A3, SREK1, SRGAP1, SRGN, SRI, SRM, SRPRB, SRRM2, SRSF10, SRSF11, SRSF5, SRSF6, SSBP2, SSR3, SSR4, SSU72, ST3GAL4, ST6GALNAC4, STAG2, STARD10, STAT3, STAU1, STEAP4, STIP1, STK17A, STK3, STMN3, STMP1, STOML2, STRAP, SUB1, SUCLG2, SUDS3, SUGP2, SULF2, SUMF2, SUMO1, SUMO2, SUMO3, SUPT16H, SUPT6H, SURF1, SURF4, SUSD3, SVIP, SWI5, SYAP1, SYBU, SYNE2, SYNGR2, SYPL1, SYTL2, TACC1, TAF10, TAGLN2, TALDO1, TANC2, TAOK1, TAOK3, TATDN1, TAX1BP1, TBCA, TBCB, TC2N, TCAF1, TCEA2, TCEAL1, TCEAL3, TCEAL4, TCEAL8, TCEAL9, TCIM, TCIRG1, TCP1, TDG, TFAP2C, TFF3, TFG, TFPT, TFRC, TGFBR3, TGIF1, THAP12, THBS1, TIMCC, TIMM13, TIMM8A, TIMP1, TKT, TLK2, TLN1, TM2D2, TM4SF1, TM9SF1, TMBIM1, TMBIM4, TMBIM6, TMC6, TMED3, TMED9, TMEM101, TMEM123, TMEM139, TMEM141, TMEM147, TMEM165, TMEM176A, TMEM176B, TMEM179B, TMEM183A, TMEM205, TMEM223, TMEM238, TMEM242, TMEM243, TMEM50A, TMEM65, TMEM70, TMEM9B, TMF1, TMOD3, TMPO, TMPRSS3, TMSB10, TMSB4X, TMX2, TNFSF10, TNIP2, TNNT1, TNRC6A, TNRC6B, TOMM20, TOMM5, TOP1, TOP2A, TOP2B, TP53BP1, TPBG, TPD52, TPD52L1, TPD52L2, TPGS1, TPI1, TPM1, TPR, TPRG1, TPT1, TRAM1, TRAPPC5, TRAPPC6A, TRIM2, TRIM37, TRIR, TRMT112, TRPS1, TSC2, TSLIG1, TSPAN15, TSPAN3, TSPAN4, TSPYL1, TSPYL4, TST, TSTD1, TTC19, TTC3, TTC36, TTC39A, TTYH1, TUBA1A, TUBA1C, TXN, TXNDC5, TXNRD1, TYMP, TYROBP, UBA52, UBE2A, UBE2D2, UBE2E2, UBE2E3, UBE2F, UBE2K, UBE2L6, UBE2M, UBE2V1, UBE2V2, UBE2W, UBL5, UBTF, UCHL3, UCP2, UGCG, UGP2, UNC93B1, UPF3A, UQCC3, UQCR11, UQCRB, UQCRFS1, UQCRH, USP1, USP22, USP33, USP34, USP8, UTP23, UTRN, UVRAG, VAMP5, VAMP8, VAV3, VBP1, VDAC1, VDAC2, VEGFA, VEGFB, VIM, VKORC1, VMA22, VMP1, VPS13C, VPS26A, VPS28, VPS4B, WBP1, WBP11, WBP2, WDR1, WDR24, WDR45B, WFDC2, WFS1, WLS, WNK1, WSB1, WTAP, XBP1, XRN2, XRRA1, YIPF3, YPEL5, YTHDC1, YTHDF1, YWHAQ, YWHAZ, ZBED11, ZBTB18, ZDHHC12, ZFAND1, ZFP36L1, ZFP36L2, ZFTRAF1, ZFYVE16, ZFYVE21, ZGPAT, ZHX1, ZKSCAN1, ZMAT1, ZMAT2, ZMYM2, ZMYND11, ZNF101, ZNF185, ZNF24, ZNF281, ZNF326, ZNF37A, ZNF397, ZNF431, ZNF506, ZNF552, ZNF644, ZNF652, ZNF664, ZNF703, ZNF704, ZNF706, ZNF91, ZNF92, ZNHIT1, ZRANB2
